Paper: PMC7782593
Gene lists read by software from the paper's tables and supplementary files (Rummagene). Names were converted to human gene symbols, whatever the organism studied; row order is not kept.

Column: 41467_2020_20294_MOESM5_ESM.xlsx-Supplementary_Table_2-Gene
Caption: the top 1000 genes from each data set with the highest F-statistics (Supplementary Data **2**)  Supplementary Data 2
Genes (1644): CHRNA2, GJB3, CELF3, FGL1, ASAP2, TTC24, CAMKV, ZNF750, KDELR2, KRTAP1-5, FAM110C, ANG, TMEM54, ABI3, FAIM2, TBC1D2, CAMSAP3, PLEKHG3, NUGGC, SH3GL2, SLC25A18, MLPH, CLIP3, SAA4, CRB3, CD3D, MAT1A, ABHD11, IGLL1, TCEAL7, SDR42E2, NRROS, MS4A1, ATP8B2, EPS8L2, TMEM238, GPR87, CKMT1B, SYDE1, IYD, EFNA4, F7, CDH20, GNG7, NES, KRT18, GYPC, KIF5C, ACSBG1, C2orf15, PPP1R16B, OTC, SLC1A3, HRH3, MITF, ILDR1, POU3F4, ANXA1, CAPN8, BAAT, HEY1, HS3ST4, PCDH1, TOM1L1, CORO1A, GPR162, NCKAP1, FCHO2, CLU, FAM107A, ACMSD, TLR10, S100A10, GRID1, S100A13, ANXA2, HHEX, CAPN3, BLNK, LIPI, GNG12, ACTL6B, IL2RB, STMN4, CDC42BPG, KIF13A, MST1R, MOG, SLPI, CERS1, TNFRSF12A, ZEB2, KLK4, F2, PTK2, BCAN, GAL3ST3, TMT1B, RBBP8NL, CALD1, BSND, STARD10, HCLS1, MRC2, NT5E, SLC34A2, IL21R, COL6A2, OAZ3, RHAG, TBATA, SLC49A4, DSTN, CLCA2, EAF2, ZCCHC12, NIM1K, TSPAN6, FEZ1, THBS1, TSPAN15, ITGA4, PHLDB1, HES1, RILPL1, TSPAN8, CYP4A22, ATCAY, IGF2BP2, SNX20, PSTPIP1, RIPPLY2, CXCR2, GPR37L1, IKZF3, CTBP2, CUBN, INA, SGCB, ATP6V1G2, C8A, B3GNT3, PKP2, NKX3-1, EPS8L1, HEPN1, BHMT2, CD24, CYSTM1, FLRT1, SERINC2, C8B, EMP2, SCRT1, TNR, AZGP1, RNASE2, PLEKHA6, PLCG2, BHMT, ZBED2, AFAP1, FXYD3, ELL3, C1orf162, SPARCL1, CRYAB, SLC44A3, AZU1, CITED1, DAG1, SEPTIN4, ADH1A, GPR160, SLC35D2, SH2D4B, FUCA2, ACTN1, LRP1, BOK, P2RY8, HSH2D, TSPAN1, AMHR2, MAP7, ALS2CL, ANKS4B, TEAD3, RAB44, TUB, EVI2B, B4GAT1, DAAM2, RASGRP2, PTPN22, GC, ST14, KCNC1, LCN8, CRP, SERPIND1, BNIP5, HOOK1, HSD11B2, HAND2, LAMB2, SERPINF2, TGFBI, TEAD1, KCNH6, PRR15, DPPA3, MYO6, CDH16, ADGRA1, PON2, ASGR2, SFN, KRT15, SLC30A4, PIK3AP1, PTK6, TYRO3, SLC1A2, SLC6A13, PRSS8, AGXT, LRRN3, TRIM51, ROPN1, RASSF5, TIPE2, TMC8, CFHR4, GAPDHS, PON1, EFS, PIK3CD, SCN3B, AGR2, ATP8B1, DENND2A, COL1A2, TRIM2, SRSF12, FBN1, MIOX, DPPA5, GNAO1, GAB3, CYP2C9, CRABP2, MAP6, PRODH2, TLX2, PHKG1, CGN, KRT8, UGT3A2, PRR15L, SERPINA4, GPR35, CFL2, CCN1, SDC3, S100A16, HAO1, DTX1, UPB1, PTMS, SIT1, CNRIP1, LRRC49, ARHGAP29, MYO1A, RND2, SOWAHB, FAM181A, FAM78A, GPX8, EXTL1, GPM6B, DSG3, CORO2A, BLK, PDGFC, FCGR2A, CHGA, SCRG1, PTPRCAP, SMARCA1, FOXA1, SRRM4, TUBB4A, AIF1, ASPNAT, DPF1, PARVA, CMTM4, LYPD3, ABAT, NRSN2, SOX2, CHRNG, LPAR5, C4BPB, TMEM45B, LCN2, GRAPL, ANXA4, SCG2, FAM180A, OTOS, ZG16B, SEZ6, INPP5D, MAB21L1, DUSP26, FGA, PCDHGC3, EFHD1, TMEM125, GRIA3, SPRR1B, SLA, UTF1, NIBAN2, IL12RB1, TRAT1, MAPK13, AJUBA, AMER2, CPN1, CIITA, NR1H4, CFB, ASPH, PRDM14, IKZF1, GJB1, VIM, HRG, CLCF1, PPP1R13L, GRID2IP, C16orf54, ARHGEF5, PLEKHO2, CEACAM21, UPP1, AGAP2, ACOT12, TAGAP, APOA2, PRAM1, NR2F2, BCAR1, CRB1, AHNAK2, PLEK2, DPEP2, NYAP1, DDAH1, TTC6, PIK3R5, TBC1D10C, RFTN2, ALPK2, NUPR1, APOH, PHACTR1, ARHGEF16, TAX1BP3, CTDSPL, PHYHIPL, ADAM12, FRMD6, ABCG5, NIBAN3, DLG5, KLK3, CTNND2, FLI1, FAM13C, IL17RC, B3GAT2, CYP4A11, SPINT2, STAR, RHD, SYT7, PLK2, OR13A1, PCGF2, NAT8, GRAP2, LUZP2, UGT2A3, PRR5-ARHGAP8, PARP15, EMX2, PERP, DAPP1, PHOX2A, FKBP9, RHBDF1, ZCCHC24, UBASH3A, SALL1, EPHB4, FGD1, SLC30A10, STEAP2, SLCO1B1, HVCN1, KLF1, KIF5A, STRBP, HOXB13, AKR1C4, SFTPB, FAM163A, CBLC, VPREB1, TPTE2, NXPH1, TCEAL5, ARFGEF3, BIN2, CTTN, GPRASP2, GAS7, TRAF3IP3, ITGB5, SLC44A4, GPSM3, ZCCHC7, ACSM2B, STAP1, ERBB3, CDC42BPB, SLFN14, CHMP4C, CTSG, EPHA1, MYO1B, DZIP1L, CYP4F22, ASGR1, SOX17, ABCC3, SLC18A1, SYK, LIMD2, GYPB, DUOXA1, CD79A, CHGB, ELMOD1, RHOV, ZC3H12D, MFSD2B, NTSR2, RNASE4, WIPF1, BACH2, TTC9B, GRHL2, CD248, C8G, GNAQ, KRT80, CAV2, OSMR, RGMA, BAIAP2, PTGER3, PSD4, FOXE1, UACA, GIPC1, F9, CLRN3, ERRFI1, AVPI1, GAL3ST1, SYT4, CDK5R1, TSC22D4, FAM167B, CDX1, SLC45A3, CHRND, MALL, EVPL, NHSL3, LSAMP, EMP1, SLC22A11, MAP1A, PCDHGC4, RAG1, SLC17A4, ITGAL, FOSL1, PPM1E, HNF1B, AQP4, RIMKLA, OR51E2, AR, GRIA2, SERPINC1, TM4SF1, PXN, FXYD2, SLC17A3, SPATS2L, APOB, SNCB, TMC4, GRHL1, EXT1, E2F2, ADCYAP1R1, WASL, OBSL1, CDH10, GPR39, CD79B, NOX1, RNF128, SPP2, CYP2S1, CTTNBP2NL, SH3BP4, NRXN1, SPI1, JUP, USH1C, APOM, AGRN, RHPN2, APOA5, LAMB3, GRIK4, TMEM145, TTYH1, PIANP, LAPTM4A, UNCX, S100A14, FCRLA, ROPN1B, ANTXR1, APBB1IP, WWC2, RBMXL2, IGSF9, HRH1, SEC14L6, KCNH2, PHLDA2, UGT2B7, RNASE3, MAPK4, CTNND1, CLDN3, DPP6, PTPN14, FAT2, LECT2, TRIM31, ZCCHC18, CRYGN, IL17D, PPP2R2B, NR0B2, PCBD1, ANXA8L1, NOVA2, TLCD3B, ASPDH, TEC, SMPDL3B, RND3, TMEFF2, TTR, APP, ITGAV, PTGFRN, DSG2, KCNE3, SLAMF6, TRIM9, PDGFRB, CD48, APBB1, FA2H, POF1B, ELMO3, PXDC1, ADAP1, CD72, ARMC9, APCS, RHOH, GPR17, PHYHIP, LY9, CACNG8, COL12A1, KLKB1, CYTIP, RGS18, STAP2, LAX1, FHL2, DSCAM, CYTH4, SLC22A9, CA1, ARHGEF6, XBP1, INPP5J, SNX21, KIAA1671, SLC38A3, CEBPE, THY1, SERPINA7, OLIG1, PTPRF, HBZ, DCBLD2, LARP6, KIF1A, RAB41, CD276, CD22, S100B, POU3F3, BNC1, IRAG2, PTPRN, SH2D4A, STK32A, GRIK5, COL4A2, SLC39A5, KRT6C, OVOL2, LOXHD1, SULT2A1, KLHL14, FN1, OCLN, KRT16, SLC17A1, LRRTM2, KCNQ2, SHD, ATP6V1G3, RBMS2, SACK1E, RUNX1, MYH14, SHB, TBC1D16, CBFA2T3, CEACAM5, COL3A1, INSM1, NLGN1, CNOT12, PIK3CG, LRP1B, LRRTM3, KRT6A, SACK1F, SIGLEC10, NLRP1, ALDH8A1, AHSG, SLC35F1, GRB7, RBP5, NR1I2, RAC2, SP140, CD86, TAGLN3, SCARB2, MAGI2, MXRA7, RPS6KA1, PHLDB2, DOK3, HBG2, ELF4, SP7, KLHL6, SNX7, GRM2, TINAG, VRTN, FUT1, DSC2, ELAVL3, RAB25, PDZK1, TPM1, LONRF2, NAP1L3, DOCK1, RCSD1, PDZK1IP1, TJP3, LCN12, CAPN2, PARVG, ITIH2, TINAGL1, ASCL1, LTA, SOX10, CD59, ENAH, IQCJ-SCHIP1, PPP1R1A, CAPNS2, LAMA5, SLC5A10, SPN, SLC22A16, SERPINE1, SACK1B, ADGRB3, GPR18, P2RX1, NPAS3, NCAN, LRRC4B, SLC3A1, RASAL3, NLGN3, B3GAT1, VCL, CRIM1, NCF4, LILRA1, C1orf210, MBL2, LTBR, EGFR, PRAP1, CD300LF, GPX2, PLEKHB1, EXOC6B, UNC13A, CD244, CMTM5, FUT7, MPZL3, LGALS1, PLS3, FAM209A, ANO9, MRPL17, CTNNA1, PRRG4, EPS8L3, PLD4, BACE1, KCNJ9, KIAA1217, DLGAP3, IL13RA1, DPYSL5, PRSS23, FAM181B, GBP6, AMPD1, MYB, UGT2B10, TC2N, TYR, C14orf132, SRPX, SALL2, DLL3, ALDH7A1, PKP3, SLCO4C1, RASEF, RIMBP2, CCND1, TMC5, FAM114A1, HDGFL1, GIMAP7, ELF3, JPH4, IL6ST, GPRC5A, HEPH, PLG, KLF3, FERMT2, CCN2, TSPAN4, ABCG8, YAP1, ELMO1, LRATD2, FCRL2, NCAM1, TMEM184A, ANXA3, TESPA1, RAB3C, CALML3, TMC6, SPARC, CDH17, GRAP, GTF2IRD1, GFI1, IGSF11, ANGPTL3, HLA-DOA, VTN, HABP4, LAPTM4B, MSRB3, APOF, CXorf65, SMIM22, ZAP70, SYP, RAPH1, KDF1, P2RY2, KCNJ10, ACAP1, TNFRSF8, TCL1A, RYK, TMBIM1, MT3, LMAN1L, EPB41, RIN2, PLS1, CLDN12, DBH, INHBC, KDELR3, PKP1, DOCK3, SEPTIN1, GIMAP1, PDXP, MMP8, RBFOX2, MYO5B, AFM, AMER3, CREB3L3, LAPTM5, EFNA1, BTK, ALDH3B2, ANXA8, RGN, NR1I3, LRRC8E, MASP1, GPR173, CD1A, ARHGEF4, SLC10A1, CD28, PLEKHA1, FAT1, SLC2A2, TMEM151B, NACC2, ST18, ITGA5, ARHGEF38, GATA3, TH, FAM131B, PDE1B, TSHR, CDS1, AGT, SLC22A2, BBOX1, BSN, SEPTIN10, FUT9, HPX, ADRB3, PEA15, CYB5A, SLC22A17, NTN4, MNDA, SLC17A2, DCT, CFHR1, F13B, LAMA3, KNG1, SLC22A7, CCDC80, MUC3A, CNTN2, CYP46A1, TASL, LILRA2, PAX8, TACC2, EPB41L1, MZB1, SVOP, MARVELD2, CDH19, FLT3, TMEM37, FNBP1L, AXL, SOX8, PPP2R3A, KCNB1, KHK, DENND5A, SPRR2A, HSPG2, LSR, SMLR1, SYT11, HEG1, GBA3, JCHAIN, IRF4, RTN4, FOXN1, CRB2, ITGA11, DOCK8, PLCD3, PDE8B, LY86, COL1A1, JAKMIP2, CPE, ADGRA2, TWF1, HTRA1, SYTL1, IL18, SH3BGRL2, SH2D3A, SDC4, KCNA6, MYOF, KCNAB2, GNA11, GALNT3, EHD2, OVOL1, CDC42EP4, ITIH1, KRT6B, VIL1, SCHIP1, SCG3, TBPL2, TACSTD2, ALB, SERPINA11, TMOD2, ITIH4, VWA1, SMIM18, CHRNA3, ARHGEF35, KRTCAP3, DNTT, SELPLG, MASP2, IGFBP1, CDK5R2, F11, CD38, MMP24, GCSAM, RAB13, HPR, GPA33, LGALS4, AGXT2, SLC45A2, LLGL2, NRSN1, SNAP25, ITIH3, STXBP5L, NCF1, FAAH2, GRIA4, GNA15, C6orf132, PTPN6, KIAA0408, UGT2B4, GDF1, CA5A, TCEA3, LOXL2, RUSC2, APOE, FSTL1, TCEAL2, CLDN1, BICC1, ACSM2A, ACP3, PIM2, VAMP8, COL6A1, PMEL, TLR9, CC2D2A, KIFC3, KRT19, CAMK2N1, PODN, SERPINA6, LATS2, C10orf90, SLC25A4, LSP1, CADM2, CHST3, C11orf52, SERPINB5, MAP4K1, STX1B, PLEK, IFI16, DCLK2, CD37, DCX, CFHR2, C19orf33, KRT7, ARHGAP25, SH3RF2, DTNA, LRRC4C, HBD, EHF, MFNG, PNMA2, C3, DDX25, IFFO1, CDH3, TUBB2B, MYO1C, TF, GJB5, DMGDH, SDC1, CDC50B, ARHGAP15, RAB38, NOVA1, ADH6, ITGA6, LGALS3, CNKSR1, G6PC1, PKLR, SEPTIN3, C2orf72, GUCY2C, RIPK4, S100A2, TJP1, S100P, SCD5, AMBP, TRPM1, SHISA7, RNF112, GNG3, SCGB2A2, CD3E, ANKRD30A, STMN2, HCAR2, ST8SIA3, CSTA, VPREB3, INSM2, NANOG, GLYATL1, ITGB1, BAIAP2L1, PDZRN3, DDR2, KHDC3L, BSPRY, POU5F1, ZNF296, F11R, RBM47, KCNK3, CASKIN1, RRAS, SCGN, ROM1, CD52, PHOX2B, RXRG, ITGB3, MYO1G, LIX1L, CKMT1A, GAPT, DOK2, SLC52A3, PAX2, MYT1, FGF1, CD19, PRRG2, BCAR3, PTGR1, A1CF, TNFRSF13C, PITX3, NTRK2, TFAP2A, SPINT1, MYL9, ELAVL4, BCL11B, LTBP2, LCP1, FOSL2, LAMC1, ITGB6, ADGRB2, NNMT, F3, EFR3B, MTCL3, EDNRB, CHRM1, CRYL1, GRTP1, EPN3, SIGLEC12, IRAG1, PTPRZ1, RAI14, PMP22, ATP10B, IRF6, PHGR1, ENHO, TMPRSS5, FUT3, ARG1, IKBIP, MYO1F, PHLDA1, FERMT3, WWTR1, PRKCB, PTK2B, SPDEF, IGLL5, GMFG, KCNJ15, CERS3, PURG, LOX, ASIC4, HSPB7, ARHGAP27, GRHL3, C4BPA, EXPH5, PLEKHG6, TMEM229A, CSF3R, C2orf80, PTPN7, DIPK1C, ATP2A3, TNS4, PMP2, SH2D1A, CBY1, ATP1A3, ZBTB32, CYBB, CNIH2, ZNF112, KLK2, CD9, EPB42, NFE2, PVR, SCNN1A, XKR7, CEND1, WAS, SYNGR2, CPB2, LHFPL3, NANOGP8, GDAP1L1, SNX33, KEL, CRMP1, GRIA1, RASGRP4, NOL4, DOCK2, TMEM132A, MPZL2, CREB3L4, FSD1, SLC28A1, CADM4, APOBR, PSD2, TFF1, ANKLE1, KRT5, CD53, EPS8, BCL2L14, UBTD1, P3H1, CCL16, TMEM179, BGN, RAMP2, TPST1, SIGLEC8, GRIK2, KRT17, LINGO3, TM4SF5, PAX5, SYN1, SNTG1, MAL2, TIMP2, MUC13, AREG, WWC1, MOGAT3, KRT14, UNC80, RTN1, IL2RG, ETNPPL, CXCR4, TMEM265, LZTS1, MPDZ, TPO, CEP170B, CDH1, FGFBP1, IGFBP4, LMOD1, NCEH1, ATP2C2, MCEMP1, ZNF165, MIA, PTPRC, DDC, MLC1, CDCP1, HEPACAM2, PPIC, PRR36, ATP1A2, SPRR1A, MORN4, ATP2B2, ORM2, BCAM, LYZ, TGFB1I1, CFHR5, KIF21B, FBLIM1, GALNT11, ITGA3, KCNB2, SYNE4, ATP8B4, CD84, ITK, TRPM8, ELANE, LCN6, NKG7, TUFT1, MPO, TUBA1A, KCNJ16, C11orf21, GYPA, CEBPA, ARL11, FGF7, RTP5, GLMP, SLC6A1, DKK3, DSP, SNAP91, SLC7A14, PTPN21, SMAD9, NAPSA, CSF2RB, SLAIN1, AGR3, TBX3, NCS1, POU2AF1, CTSL, ARHGAP30, SGMS2, PRG2, SHISA4, NLRC3, CDC42EP1, DHCR24, SYNE3, HPSE2, C22orf15, ADCY6, TRIM15, PDZD4, EPB41L4B, COX7A1, SMIM24, AP1M2, FGD3, TP63, TM4SF4, ARHGAP9, TAL1, MMP2, GALNT15, LHFPL4, SH3D19, KCNIP1, ITM2A, ALAS2, HNF4A, RNF223, GOLT1A, DDR1, PAQR6, ADAM9, SLC26A7, IGFBP6, IFTAP, TFAP2C, TMPRSS2, CD63, CEACAM6, TRABD2B, TMEM59L, CNN3, PPL, S100A11, SP100, UNC79, GPC1, ZDHHC22, MAPT, SYNC, GAS2L1, MYO5C, BTBD17, PANX3, CD3G, PLP1, LMNA, MAP1B, CAP2, ADH4, SGCD, ASTN2, CAV1, RAB39A, FABP1, GATA1, CLDN4, WDFY4, AHNAK, HLA-DQA1, ALOX5AP, FAT3, MS4A3, MRO, ANKRD22, SAMD14, POU3F2, SNX9, APLP1, AGAP1, ARPP21, CCDC69, TRIM29, C9orf152, SBK1, LAIR1, VAV1, ACVR1, CDH6, CYP3A5, CCR7, CPN2, EPCAM, FCGR1A, SASH3, CCL15, RAG2, ZBP1, CLDN2, APOC4, LST1, SMAGP, ATP1B2, APOA1, CORO2B, CHDH, DSC3, LAMC2, RHOD, MMD2, NACAD, KLF15, EBF1, LAT2, FRRS1L, WSCD1, ANK2, ANKRD44, ACSM5, OLIG2, GFAP, PRDM1, HBG1, SPNS3, FCRL1, SH2D3C, PTPRK, REEP2, GFI1B, MANBAL, CTXN1, S1PR4, VAMP3, TMPRSS4, LCP2, AMOTL2, CUEDC1, RHOC, ITGB4, DPYS, MET, CLDN7, LAMB1, ABCC11, TMEM51, ARRDC1, ESR1, PTPN3, HMHB1, ALDOB, MARVELD3, ITGB7, TMEM139, CRTAP, PRTN3, HAVCR1, JAM3, MISP, COL17A1, GRP, CAMSAP2, FMN2, PCSK2, NDRG4, PCDH15, CACNG7, IFITM5, COL4A1, LCK, MLANA, CTNNA2, HCST, PRSS16, JAK3, RFX4, SSH3, APC2, TNFRSF17, SACK1H, CDR2L, MT2A, PRSS57, TXNDC5, TTC39A, RAB33A, SERPINB13, FUT2, BIK, RUNDC3A, SEZ6L, ESRP2, PRAC1, MFAP4, PSMB11, TG, TTC22, ADGRF1, CADPS, CSPG5, GLYAT, TNFRSF1A, EPHA2, SPIB, TTBK1, CALU, HPN, UGT1A9, SPTBN4, SERPINH1, MUC1, ASTN1, SLC4A4, RAB17, DNER, PKNOX2, ELAPOR1, HGD, KCNA3, FERMT1, CHRNB2, UGT1A4, HAPLN2, PRSS22, SLC39A7, SPTA1, CYB561, CARD10, BAG3, IL16, ESRP1, NCKAP1L, CACNG2, CDHR5, SLC24A5, CD151, LYL1, HEPACAM, SOX13, FOXA3, RORC, PHF21B, HID1, DENND1C, NEXN, TRIM63, SERPINA10, CCDC88C, SPRR2D, TMEM40, CKAP4, ZEB1, SHTN1, YES1, FRMPD3, MAP2, ZNF205, ASIC1, LGALS3BP, MAGED2, LAD1, A2M, KLHL32, GAP43, CDO1, SAMSN1, KLF5, GPR176, MYO1E, MGAT4C, TYROBP, CHPF, GPRC5B, GH1, CDX2, CELF4, INS, ARHGAP8, ERBB2, EMP3, DEF6, APOC3, MAPK8IP1, GPM6A, ATP1B1, NKX2-1, PROM2, PFN2, P4HA2, HNF1A, RECK, SPR, C1orf116, TMEM151A

Column: 41467_2020_20294_MOESM5_ESM.xlsx-Supplementary_Table_2-Symbol
Caption: the top 1000 genes from each data set with the highest F-statistics (Supplementary Data **2**)  Supplementary Data 2
Genes (1642): PRKCB, BCAR3, LILRA1, EPN3, MLC1, AHSG, RCSD1, PDGFC, SLC17A2, CDH20, ITGB3, TRPM8, CADM2, SEZ6, KDF1, CLDN2, ATP8B4, SLC4A4, SLC18A1, C2orf72, PLEKHB1, KRT17, SCG2, FGA, EHD2, S100A2, ARHGAP29, MAP4K1, SP140, CXCR4, CSPG5, ARHGAP25, IYD, BIK, RAB13, SERPINA4, HBG1, FBLIM1, PRR15L, CACNG7, PKP1, KLK2, SYNE3, ITGA5, KCNK3, OSMR, ERRFI1, ITGA3, BLK, ACVR1, TAGLN3, ATP1B2, KCNA3, MIOX, STARD10, NCAN, CYTH4, UNC13A, CD63, KCNJ9, CFHR2, ATP10B, MZB1, MTCL3, EFS, ITGB6, COL3A1, SLC52A3, POU3F2, TF, PDZK1, IKZF3, TJP1, CAMK2N1, TEC, SMARCA1, PLCG2, SLC49A4, LAMB3, KIF21B, BTK, DCBLD2, CAPN8, TINAG, ITGB7, RASSF5, CDH3, TBC1D16, CORO2B, ORM2, PPM1E, GDF1, STMN4, CCL16, ASTN1, ATP8B2, DPPA5, FGD3, AGT, ASPDH, DOCK8, NACC2, LRP1B, NKX3-1, TRIM2, UGT2A3, RPS6KA1, CHPF, CDX2, SP100, SLC22A2, MANBAL, PLEKHA6, PRDM14, CEACAM21, IKBIP, BHMT2, AGAP2, CAPNS2, NFE2, RHOH, AZU1, SPN, CCR7, ILDR1, LCN8, RYK, RAB25, WWC1, ZNF165, RBMXL2, SH3BGRL2, CD1A, FRMPD3, LPAR5, EPCAM, SERPINC1, ASGR1, FUCA2, MAGED2, INS, HDGFL1, EFNA4, NDRG4, PTGR1, ZCCHC18, MRPL17, SHTN1, PKLR, TMEM40, CHMP4C, RHPN2, VAMP8, RBM47, GC, JCHAIN, CNN3, ALS2CL, CXCR2, MYO5C, SAA4, EVI2B, GNA15, POU5F1, FCHO2, PARVA, AGXT2, SCD5, TRIM29, PHOX2B, BCL11B, EPS8L3, CD37, NCEH1, DPYS, GJB1, MYO1A, CD244, FAM209A, FGD1, S100A11, AGAP1, MUC1, CD9, PHLDB1, EXOC6B, LIMD2, CFB, POU3F3, EMP1, SLC34A2, BSN, SIGLEC10, SERPINA6, ACSBG1, MMP2, NLGN3, VIM, C19orf33, PEA15, BAIAP2, S100B, HS3ST4, EPB41, STAR, KLKB1, KRT18, DLG5, BHMT, MUC13, CLCA2, AMER3, PRDM1, PRRG2, SLC22A11, ZCCHC7, APP, SPINT2, SYT11, KRT14, NCF4, EPB41L1, PTGER3, P4HA2, NUPR1, GATA3, TG, VPREB1, CTDSPL, RAB44, PMP22, CORO1A, PHOX2A, SNX9, GAL3ST3, MFNG, LYL1, TPO, TM4SF4, HNF1A, MPZL2, PHYHIP, SLC6A13, MMP8, BLNK, DHCR24, FOXE1, SLC25A4, PON1, MOG, SLC1A2, ADRB3, SYNE4, IL12RB1, NEXN, NR0B2, ATP2B2, SLC17A4, IGLL1, SGCB, SH3BP4, CCN2, GCSAM, COL6A1, PCDH1, MBL2, PERP, RNF223, CELF4, OBSL1, SLC1A3, PTPN14, PON2, APCS, CFHR5, TMBIM1, KCNA6, DMGDH, PRAC1, STEAP2, TTC39A, SLC22A16, KIAA1671, GFI1, PLEK, PKNOX2, NAT8, SLCO1B1, PSD2, RGMA, UGT1A4, EPS8L2, CNKSR1, GPR35, CA1, GNA11, AXL, GIMAP7, PTPRZ1, SLC3A1, ANXA4, GRP, TUBB2B, NANOGP8, RIPPLY2, FUT2, PTPRCAP, LTBR, VPREB3, GLYATL1, CRYAB, SERPINH1, DOCK3, CYB561, KRT8, PDXP, IQCJ-SCHIP1, TRABD2B, VRTN, ANXA8, TTR, CHGA, SLC2A2, LOXHD1, ACTN1, ZDHHC22, C1orf116, DIPK1C, SMIM18, HPSE2, STAP1, CACNG8, TINAGL1, GUCY2C, PDZD4, CAP2, RBP5, ARFGEF3, RAB33A, KIFC3, FGL1, TWF1, KRT7, SERPINA7, TMEM229A, TBC1D10C, STMN2, NNMT, SLAMF6, TTYH1, SCGN, ASIC1, UGT2B10, ANO9, DLGAP3, TACC2, AFAP1, PHKG1, MYO1B, SLC28A1, BAAT, ITIH3, LARP6, CDC50B, LRRN3, ALDH8A1, GAPT, CYBB, CRIM1, ARHGAP8, C8A, DCLK2, APOA1, BIN2, PTK2B, GRIA4, CRB1, TBC1D2, SLC44A4, RHOC, ARHGAP30, SLC24A5, SRRM4, C1orf210, EAF2, INSM1, FOXA3, BACH2, THBS1, DPEP2, AMHR2, CREB3L4, ACSM2A, CDC42EP1, NCAM1, RND3, ZCCHC12, ZBED2, LAMB2, MST1R, SP7, TMEM265, CD79B, GYPC, TTBK1, BGN, BCL2L14, CD84, RORC, LUZP2, CD248, UPB1, PTPN7, PLP1, ADGRF1, SALL2, TYRO3, HID1, FAM110C, SELPLG, ARPP21, PTPN6, ITGB5, RAG1, HHEX, NTSR2, UTF1, ARG1, TMEFF2, PPIC, AREG, KIF5C, ADAP1, ZEB1, STX1B, SPARC, NES, ITGAV, IKZF1, MXRA7, TMEM238, ARHGEF6, SACK1H, CTXN1, MARVELD3, ST18, FAM163A, GOLT1A, GLYAT, TCEAL7, ANKS4B, OVOL1, FOSL2, ALOX5AP, FAAH2, CALD1, ANK2, GPRC5A, MET, MYH14, IGFBP4, F3, SPI1, ACP3, PKP2, TSPAN1, KRT6A, PFN2, HPR, DCX, GPX8, GRAPL, PHLDA2, ACAP1, TEAD3, POF1B, C10orf90, TP63, F9, LHFPL4, AMER2, RHAG, GRM2, SOWAHB, LCN12, FCGR1A, UPP1, CDH16, MAPK13, TSPAN4, ESR1, TLCD3B, SVOP, CFL2, APBB1, HLA-DQA1, ADH1A, PIK3CG, SCRT1, IGFBP6, LGALS3, AGRN, SCARB2, ADGRA2, ST14, MYOF, PTPRN, CDR2L, C6orf132, TRPM1, DLL3, PNMA2, GRIA3, GALNT15, DPF1, SNX20, KRT5, MORN4, GFI1B, HGD, KCNAB2, SH2D4B, LGALS3BP, MAGI2, BICC1, CCND1, ELMOD1, CAMSAP2, CRABP2, KRT6C, PSD4, MRO, ATP2C2, CYTIP, GPSM3, HEPACAM, TFF1, MRC2, PITX3, TMEM179, ANXA2, KNG1, UNCX, DNER, WWTR1, C1orf162, ZNF205, PANX3, SLC35D2, FAM78A, SPTBN4, TCL1A, ZNF750, TBPL2, ALDH7A1, CD300LF, UBASH3A, UGT3A2, AMOTL2, SPP2, CBY1, SNAP25, FCRL1, TNR, ZC3H12D, FAM167B, PCSK2, TRIM9, HRH3, PTK2, RAB41, P2RY8, APOC3, RASEF, PTPRK, HBZ, SNCB, ARHGEF35, LCP1, HOXB13, PCBD1, SAMSN1, PCDH15, GYPA, GNG12, GRAP, ARHGEF5, SLC35F1, DPP6, LAPTM4A, SH2D3C, RBFOX2, BACE1, TMPRSS2, CDK5R2, RIN2, KLF15, ITIH4, TIPE2, KCNC1, CEP170B, TMEM151A, LAMA5, F11, LOX, SLCO4C1, HTRA1, NACAD, DDR2, RASAL3, TFAP2A, INHBC, GPRASP2, LRRTM2, KLHL32, CYP4A11, NIBAN3, RAC2, PCGF2, HPN, TMPRSS5, ADGRB2, IL17D, KCNQ2, ELMO1, CLDN7, OVOL2, CNTN2, DKK3, TXNDC5, MAPK4, UACA, HOOK1, UGT2B4, DSG3, ABAT, SOX10, LRATD2, KLHL14, F13B, DSC2, KIF13A, REEP2, ABCC11, RASGRP2, SLC17A3, CTTNBP2NL, PMEL, CEACAM5, RAB3C, PTK6, DDAH1, RECK, SLC25A18, LTBP2, MNDA, CADPS, CLRN3, SH3RF2, YAP1, EPHA2, BAIAP2L1, CLDN3, CD24, FCRL2, WAS, CYP2C9, ANXA1, FAM181A, MS4A1, CD3E, KRTCAP3, IGFBP1, MAPK8IP1, COL1A2, SPRR1A, A2M, OLIG2, APOC4, SALL1, RNF128, TNFRSF17, RNASE3, PAQR6, EMP3, GPR17, CUBN, GRIK4, MAB21L1, HPX, SH2D4A, SYK, GRB7, GRHL3, HES1, SACK1F, GYPB, FAT1, CUEDC1, LCP2, PIK3R5, MMD2, FAM114A1, SNX7, GAL3ST1, FSTL1, PRSS23, VAMP3, PHF21B, IL6ST, DUOXA1, UGT1A9, OTOS, SERPINB13, MEF2B, NIBAN2, SERPINA11, STRBP, PPP1R13L, GPM6A, ITGB1, COL1A1, SFTPB, CA5A, LAIR1, PHYHIPL, CSF3R, ANKLE1, DENND1C, PPP2R3A, SERPINB5, SLC6A1, EFNA1, CHRNA3, CAPN2, BSND, MYO5B, TM4SF1, EMP2, PHLDA1, NCF1, ANKRD44, KCNB2, ADH4, NAPSA, SGCD, CD59, NT5E, CERS3, COL12A1, CDH6, S100A10, SLC7A14, ENHO, CAPN3, RILPL1, PMP2, MPO, CYP46A1, AP1M2, TGFB1I1, JAK3, NOX1, ABI3, CCDC80, TH, GPR176, CRTAP, GNG7, FSD1, RTN1, MLPH, APOF, CD3D, FUT7, SMLR1, IGSF11, TRAF3IP3, CLIP3, GRIK2, DAAM2, ASPNAT, FAM13C, ARHGEF4, FLT3, APOM, LRRC49, TSC22D4, CDC42BPG, PXDC1, TMEM59L, C4BPA, ARHGEF38, KLK3, LATS2, LMNA, NTRK2, KIAA0408, ST8SIA3, F11R, GJB3, SMIM22, CDC42BPB, DEF6, LAPTM4B, NUGGC, VAV1, TRIM63, EVPL, RBBP8NL, XKR7, ELAPOR1, HBD, SACK1B, SYDE1, PLEKHG3, KLHL6, BCAN, CDH17, SLC30A4, RGN, SERPINA10, LAD1, VIL1, ATP8B1, POU3F4, LZTS1, CEBPE, CNOT12, CMTM5, NKG7, PAX5, FAIM2, NHSL3, CRP, CASKIN1, RTN4, CCDC69, FMN2, FUT1, SGMS2, MT2A, EPB42, B3GAT1, ELF3, SLAIN1, TLR10, UNC79, JPH4, ARL11, HAO1, GAS2L1, TSPAN15, MYO1E, MS4A3, CARD10, ITIH1, STXBP5L, RHD, ARMC9, NTN4, TNFRSF13C, ZAP70, MASP2, ANGPTL3, TPM1, SLC26A7, CRB2, RNF112, ADCYAP1R1, NOL4, ANG, PSMB11, KCNB1, FRRS1L, GPR87, HSD11B2, EXPH5, CD28, TCEAL6, EPHA1, PDE8B, TNFRSF1A, SPNS3, C8G, JUP, SFN, FHL2, TTC6, LMOD1, LAMA3, GIPC1, MSRB3, MYO6, CTTN, CDH10, PTGFRN, TBX3, LGALS1, PPP1R1A, MIA, LRRTM3, TAX1BP3, CDC42EP4, KCNH2, TMEM51, CDK5R1, LSP1, FOSL1, LAMC1, WSCD1, SOX13, TPST1, MGAT4C, PIK3CD, SCRG1, OLIG1, DOCK2, NCKAP1L, SPR, TASL, PTPN21, FXYD3, HABP4, FERMT1, CORO2A, APC2, IFFO1, LYPD3, UBTD1, TLX2, PRODH2, RRAS, NCKAP1, PRAM1, CDS1, POU2AF1, ATP1A2, DDC, SLC44A3, ABCG5, ADAM9, S100P, CHRNG, SNX33, BSPRY, IRAG2, DOK2, LRRC4B, PTMS, CD48, GALNT3, CLDN12, RHOD, RGS18, ESRP1, MYO1C, ATP2A3, ROPN1, KLF3, G6PC1, FCRLA, SRSF12, LAX1, SYTL1, CD86, MFAP4, RUNDC3A, CCDC88C, ITGB4, ALPK2, SASH3, LST1, CTSG, ALAS2, CDX1, PRSS22, MYO1G, KHDC3L, CKAP4, SPATS2L, NOVA1, ERBB3, PLD4, MAP1A, CTNNA1, CD72, TACSTD2, SLPI, BBOX1, IL21R, PRTN3, PARP15, HNF1B, DDR1, B3GAT2, CRMP1, OR13A1, ADGRB3, FABP1, ANXA8L1, GFAP, RASGRP4, ZBTB32, RUNX1, CEND1, FN1, VCL, FLRT1, LAMC2, LCN2, CHST3, DSP, MAP7, CGN, KRT15, HBG2, PLS3, RAMP2, PRG2, CSTA, PPP1R16B, SERPINF2, HEY1, ITGA4, APBB1IP, CACNG2, ATP1A3, SLC22A9, MYB, NLGN1, DSCAM, EFHD1, TMC8, HRG, PRR15, NRSN1, SNAP91, FCGR2A, EFR3B, AZGP1, EPHB4, SLC22A7, NAP1L3, IL17RC, ACMSD, GRID2IP, RHOV, AJUBA, TFAP2C, TUB, LRP1, SLFN14, PHLDB2, SCGB2A2, CD79A, C14orf132, ANXA3, TMC4, TYR, PTPRF, EGFR, AMPD1, HEPH, KLF5, ERBB2, SLA, CRYGN, CEACAM6, TMEM139, RUSC2, GPX2, DSTN, HAPLN2, E2F2, BCAR1, GDAP1L1, STK32A, F2, TTC9B, TJP3, NXPH1, SEC14L6, FEZ1, GJB5, PCDHGC4, CYP4A22, TBATA, TRAT1, ZNF296, IRAG1, CKMT1A, LY9, RAB38, FLI1, KHK, BNC1, KEL, WASL, RND2, NANOG, A1CF, MAP2, IGSF9, PHGR1, APOBR, SIGLEC12, CBLC, IRF6, SBK1, CTBP2, CPN2, KCNJ16, PRR36, PLG, DTX1, ANKRD30A, EMX2, TM4SF5, DPPA3, SACK1E, ZCCHC24, MYO1F, HEPACAM2, ASCL1, THY1, SDC4, S100A13, ASAP2, LMAN1L, ARHGEF16, HRH1, VWA1, LSR, RAG2, PDE1B, SCG3, HAND2, TMOD2, AHNAK, CLU, FAT2, GNAO1, CLDN1, ACTL6B, ALDH3B2, LAMB1, LRRC8E, SYT7, TYROBP, HMHB1, WWC2, PVR, APOB, HLA-DOA, TMC6, FAM131B, IFTAP, RIMBP2, RXRG, KRT80, ENAH, FUT9, MAPT, ADCY6, SDC1, RAPH1, B4GAT1, KDELR2, ABCG8, PSTPIP1, LY86, ELL3, ALB, PTPN3, AIF1, PRSS8, SPARCL1, NLRP1, SPRR1B, TMT1B, OAZ3, CLDN4, DUSP26, SLC10A1, DBH, CTNND2, CDO1, ELANE, DOK3, S100A14, CD151, PLEK2, KLF1, ITK, EBF1, GMFG, NR2F2, ABHD11, CPB2, DAPP1, TUFT1, CSF2RB, B3GNT3, TUBB4A, BNIP5, PLEKHG6, HSPG2, ABCC3, GBA3, GH1, CD19, TMEM132A, AGR2, CC2D2A, CD22, GPM6B, GATA1, GRTP1, GRIA2, ARHGAP27, SOX17, C11orf52, TRIM15, SMAD9, NPAS3, COL4A2, FAT3, SNX21, FNBP1L, OTC, NLRC3, USH1C, GRID1, KIAA1217, BAG3, BTBD17, ITM2A, SEZ6L, PLEKHO2, RTP5, FA2H, GRHL1, P2RX1, CHRM1, PLK2, GIMAP1, IGLL5, SYP, CHRND, CCL15, PROM2, CD38, LIX1L, TMEM145, SCNN1A, HAVCR1, PDZRN3, CDCP1, GPA33, TNFRSF12A, C11orf21, SPIB, TTC22, CDHR5, RNASE2, CRB3, ITGA11, OR51E2, DTNA, TLR9, TCEAL2, MLANA, SHB, KRT19, PRSS16, SOX2, LOXL2, GPR173, SH2D1A, RAI14, HEG1, MALL, TESPA1, AGXT, APOA5, ITGAL, TC2N, GPR37L1, XBP1, SPRR2A, KCNJ10, KCNE3, DCT, SLC45A2, ALDOB, COL4A1, FERMT2, TRIM31, SLC39A7, JAM3, RIMKLA, LAT2, C3, ACSM2B, DNTT, CBFA2T3, ROM1, CERS1, MARVELD2, FBN1, SLC38A3, GPC1, LIPI, IL2RB, NRSN2, TIMP2, SOX8, RNASE4, GPR162, ZG16B, GAB3, SMAGP, MAP6, PIANP, RHBDF1, PLS1, LAPTM5, FOXA1, AMBP, DZIP1L, C22orf15, KLK4, MT3, GALNT11, APLP1, ARHGAP15, CYP2S1, ASGR2, MASP1, PIM2, C2orf15, KIF1A, DPYSL5, ZEB2, CKMT1B, C9orf152, KIF5A, AFM, FXYD2, CCN1, STAP2, WIPF1, CNIH2, SDC3, PAX8, LRRC4C, CYP3A5, PDZK1IP1, ATP6V1G3, NOVA2, HCAR2, GRHL2, PARVG, DOCK1, AQP4, PPL, C16orf54, SYNGR2, GPRC5B, CLCF1, HSH2D, CYSTM1, INPP5J, FUT3, YES1, HCLS1, GLMP, TTC24, TSPAN6, GAS7, ADH6, FGF1, PDGFRB, NYAP1, GPR39, SYT4, GAP43, ITIH2, KRT16, PRRG4, AHNAK2, SULT2A1, ASPH, COX7A1, ROPN1B, MUC3A, S1PR4, PAX2, ANKRD22, FKBP9, DDX25, SLC5A10, SMPDL3B, APOA2, RAB39A, MAP1B, EHF, ASTN2, CFHR4, MITF, P2RY2, SYNC, HNF4A, ATP6V1G2, CTSL, ASIC4, NKX2-1, ANTXR1, CNRIP1, LCN6, TMEM125, SHISA4, GAPDHS, MYT1, CELF3, FAM181B, CD52, OCLN, IL16, SH2D3A, INA, GRIK5, TMEM184A, ESRP2, ATP1B1, DAG1, LGALS4, PHACTR1, TMEM37, LCK, KCNIP1, P3H1, CFHR1, KRTAP1-5, PKP3, MISP, LSAMP, SERPIND1, IFI16, PTPN22, IRF4, FGFBP1, TSHR, PPP2R2B, FRMD6, SMIM24, SPINT1, NRROS, ARHGAP9, C2orf80, JAKMIP2, CHDH, CIITA, DSC3, EPS8, CADM4, RIPK4, ADGRA1, TEAD1, APOH, NR1I3, TSPAN8, RAB17, IGF2BP2, SIGLEC8, MYL9, SPTA1, PCDHGC3, ZBP1, TNFRSF8, LINGO3, GBP6, LLGL2, UNC80, SLC17A1, LILRA2, TGFBI, ITGA6, FOXN1, LHFPL3, GPR160, CMTM4, C4BPB, CDH19, CEBPA, AR, NR1I2, CD53, CRYL1, TPTE2, SH3D19, SPDEF, CAMSAP3, SDR42E2, HVCN1, ELMO3, RFX4, KCNJ15, CHRNA2, INSM2, ACSM5, IL13RA1, TMEM45B, SLC22A17, SLC30A10, DSG2, CD3G, MAT1A, CTNND1, SNTG1, F7, CALML3, NR1H4, S100A16, AVPI1, NRXN1, GPR18, EXTL1, SYN1, KRT6B, PRSS57, CDH1, HEPN1, CYP4F22, NCS1, MPZL3, GRAP2, RFTN2, IL18, TMEM54, SH3GL2, CREB3L3, ACOT12, SHD, CYB5A, PODN, CXorf65, EPS8L1, DENND2A, VTN, COL17A1, PIK3AP1, TAL1, CAV1, TMEM151B, PXN, SRPX, MCEMP1, COL6A2, FERMT3, SAMD14, LONRF2, SPRR2D, PLEKHA1, PRR5-ARHGAP8, ELAVL3, WDFY4, GTF2IRD1, IL2RG, MAL2, ETNPPL, AGR3, SLC45A3, SIT1, CPN1, ZNF112, MOGAT3, PTPRC, CPE, PRAP1, FAM180A, MFSD2B, FGF7, ATCAY, BOK, INPP5D, ADAM12, UGT2B7, PURG, BCAM, GRIA1, CD276, DENND5A, SCHIP1, CTNNA2, GNAQ, TCEAL5, TUBA1A, SHISA7, ELF4, CAMKV, EDNRB, FAM107A, KDELR3, AKR1C4, C8B, HCST, EXT1, IFITM5, SLC39A5, MMP24, TOM1L1, CALU, EPB41L4B, LYZ, NIM1K, LECT2, ELAVL4, SCN3B, SERPINE1, TMC5, CITED1, TNS4, PLCD3, TCEA3, SERINC2, GNG3, KCNH6, HSPB7, ARRDC1, CAV2, LTA, TMPRSS4, TRIM51, CHGB, APOE, MPDZ, RBMS2, SSH3, CHRNB2, TAGAP
